Paper: PMC4735019
Gene lists read by software from the paper's tables and supplementary files (Rummagene). Names were converted to human gene symbols, whatever the organism studied; row order is not kept.

Column: mmc6.xlsx-Sheet1-Table_S5_Human_and_mouse_qPCR_primers_listed_in_alphabetical_order_Related_to_Quantitative_PCR_in_Extended_Experimental_Procedure
Caption: Table S5. Human and Mouse Primers, Related to Experimental ProceduresList of mouse and human primers used for qRT-PCR. Listed in alphabetical order. For further information, see the Supplemental Experimental Procedures
Genes (12): ACTB, CDKN1C, DNMT3A, FTO, GATM, GRB10, HPRT1, NNAT, PEG3, PLAGL1, TBP, TRIM28
